Paper: PMC10014224
Gene lists read by software from the paper's tables and supplementary files (Rummagene). Names were converted to human gene symbols, whatever the organism studied; row order is not kept.

Column: mmc1.docx-2-Unnamed_0
Caption: Multimedia component 1
Genes (24): ANXA7, ATG13, ATG4B, BECN1, CHMP6, CLN3, DRAM1, DRAM2, HSP90AA1, LRSAM1, PHB2, PRKAG1, RAB7A, RGS19, SNAP29, SNF8, SRPX, TOMM6, UBXN2B, UBXN6, UFL1, ULK2, VPS25, VPS4B
